Paper: PMC11646283
Source: Rummagene, which extracts columns of genes from supplementary tables. Genes are given as human symbols even where the study used another organism, and not in the table's order.

Column: v1.xml-Table_2-Unnamed_1
Genes (7): APC CDKN2A INTS6 KLHL24 MAF NDRG1 THBS1

Column: v1.xml-Table_4-Unnamed_1
Genes (9): BAD BBC3 BID CAPRIN2 CASP3 PTEN STAT1 TNFRSF12A TP53

Column: v1.xml-Table_5-Unnamed_1
Genes (10): APC GRK2 INTS6 NDRG1 PDLIM7 PTEN SH3BGR TCEAL1 TGFBR2 WIF1
